Paper: PMC7113625
Gene lists read by software from the paper's tables and supplementary files (Rummagene). Names were converted to human gene symbols, whatever the organism studied; row order is not kept.

Column: main.nxml--Unnamed_0
Caption: assay [24], [25]. The procedures of the assay are summarized in Fig. 1, while **Table 2**  Within-assay and between-assay coefficient of variations (CV %) of the four markers of the CELTiC panel for the three samples analysedSample 1B2MCEACAM6LGALS4TSPAN8COL1A2Sample 2Sample 3Mean values
Genes (5): B2M, CEACAM6, COL1A2, LGALS4, TSPAN8
